Source: Rummagene, which extracts columns of genes from supplementary tables. Genes are given as human symbols even where the study used another organism, and not in the table's order.

Genes (32): ALPP, AOPEP, ASCL2, CDON, COL24A1, CSNK1G2, DEF6, FGF1, FLI1, H2BC9, HIVEP3, INSR, JHY, KCNQ5, MED13L, METTL3, NFIA, NKX2-2, OPRM1, PAG1, PHACTR2, PLVAP, PTK7, RHBDD1, RNH1, RUNX2, SH3PXD2A, SPATA33, SSPN, TMEM74, TUT7, ZNF462
Column: main.nxml--Locus_name
Caption: (Table S16; Figures S12–S53) and independent of established SNPs within a 10 Mb region (**Table 2**)  Novel loci and new signals in established loci by trait from a trans-ancestral meta-analysis of adult samples from the HISLA, AAAGC, and GIANT consortiaSERHBDD1ADAMTS9-AS2CHD1-DTNFIAANKRD36BP1KCNQ5PAG1RUNX2RNH1CSNK1G2NKX2-2HIVEP3COL24A1MIR216AALPPHIST1H2BHDEF6PTK7MY O 6PHACTR2OPRM1RP11-252P19.3cTMEM74TUT7snoU13cAOPEPZNF462DELEC1SH3PXD2AASCL2JHYCDONFLI1LINC00485MED13LMETTL3RP11-883G14.4cSPATA33INSRPLVAPFGF1SSPN

Genes (62): ADAMTS17, ADAMTS3, ADGRG6, ARRDC3, B4GALNT3, BMP6, BRK1, C14orf39, C17orf67, CABLES1, CCDC47, COLGALT2, DET1, DNM3, EDEM2, EFEMP1, ELAVL4, ESR1, ETV5, FANCL, FERD3L, FKBP5, FTO, GDF5, GLCCI1, GNA12, GNPDA2, GPRC5B, H1-4, HHIP, HMGA2, HOXC13, IGF1R, ILRUN, ITGB8, KLHL42, LCORL, LMX1B, LTBP1, MC4R, MFAP2, MLN, MRPL42, MTCH2, OLFM4, PDE3A, PDXDC1, PML, PRKG2, PXMP4, QSOX2, SEC16B, SERPINH1, SV2A, TCF7L2, TEFM, TMEM18, WASHC3, WDR3, ZBTB38, ZNF638, ZNF76
Column: mmc2.xlsx-Table_S7-Unnamed_1
Caption: heritage from across Spanish-speaking Latin America, or Native American heritage, primarily Pima and Zuni25 (**Table S1**)  Document S2. Tables S1–S23

Genes (62): ADAMTS17, ADAMTS3, ADGRG6, ARRDC3, B4GALNT3, BMP6, BRK1, C14orf39, C17orf67, CABLES1, CCDC47, COLGALT2, DCAF10, DET1, DNM3, EDEM2, EFEMP1, ELAVL4, ESR1, ETV5, FANCL, FERD3L, FKBP5, FTO, GDF5, GLCCI1, GNA12, GNPDA2, GPRC5B, H1-4, HHIP, HMGA2, HOXC13, IGF1R, ILRUN, ITGB8, KLHL42, LCORL, LMX1B, LTBP1, MC4R, MFAP2, MLN, MRPL42, MTCH2, OLFM4, PDE3A, PDXDC1, PML, PRKG2, PXMP4, QSOX2, SEC16B, SERPINH1, SV2A, TCF7L2, TEFM, TMEM18, WASHC3, ZBTB38, ZNF638, ZNF76
Column: mmc2.xlsx-Table_S8-Unnamed_1
Caption: heritage from across Spanish-speaking Latin America, or Native American heritage, primarily Pima and Zuni25 (**Table S1**)  Document S2. Tables S1–S23

Genes (33): ALPP, AOPEP, ASCL2, CDON, COL24A1, CSNK1G2, DEF6, FGF1, FLI1, H2BC9, HIVEP3, INSR, JHY, KCNQ5, MED13L, METTL3, MYO6, NFIA, NKX2-2, OPRM1, PAG1, PHACTR2, PLVAP, PTK7, RHBDD1, RNH1, RUNX2, SH3PXD2A, SPATA33, SSPN, TMEM74, TUT7, ZNF462
Column: mmc2.xlsx-Table_S16-Unnamed_4; mmc2.xlsx-Table_S17-Unnamed_4
Caption: heritage from across Spanish-speaking Latin America, or Native American heritage, primarily Pima and Zuni25 (**Table S1**)  Document S2. Tables S1–S23

Genes (6): ADCY5, ARRDC3, B4GALNT3, DOCK2, ILRUN, PAX3
Column: mmc2.xlsx-Table_S18-Unnamed_1
Caption: heritage from across Spanish-speaking Latin America, or Native American heritage, primarily Pima and Zuni25 (**Table S1**)  Document S2. Tables S1–S23

Genes (11): ADCY5, ARRDC3, B4GALNT3, DOCK2, ILRUN, PAX3, RANBP17, SLC6A12, SMIM29, SNRPC, TAOK3
Column: mmc2.xlsx-Table_S18-Unnamed_7
Caption: heritage from across Spanish-speaking Latin America, or Native American heritage, primarily Pima and Zuni25 (**Table S1**)  Document S2. Tables S1–S23

Genes (28): ALPP, AOPEP, ASCL2, CDON, COL24A1, CSNK1G2, DEF6, FGF1, FLI1, H2BC9, HIVEP3, INSR, JHY, MED13L, METTL3, MYO6, NKX2-2, PHACTR2, PLVAP, PTK7, RHBDD1, RNH1, RUNX2, SH3PXD2A, SPATA33, SSPN, TUT7, ZNF462
Column: mmc2.xlsx-Table_S21-Unnamed_4
Caption: heritage from across Spanish-speaking Latin America, or Native American heritage, primarily Pima and Zuni25 (**Table S1**)  Document S2. Tables S1–S23

Genes (74): ABHD8, ADAMTS9, AKR7L, ANO9, AOPEP, ARRDC2, BHLHE41, BLTP3A, BTBD2, BTN3A2, C11orf21, C9orf153, CDK10, CHD8, CHMP1A, COL24A1, COL4A4, CSNK1G2, CUL7, DBNDD1, DPEP1, DRC4, EFEMP1, FANCA, FBP1, FEZ1, FGGY, GOLM1, H1-2, H2BC12, H2BC5, H3C6, H4C8, H4C9, HIVEP3, HMGN4, HRAS, HTR6, INSR, IRF7, ISCA1, ITPR2, JHY, LMNTD2, LRRC56, MICOS10, MICOS13, MRPL34, NAA35, NBL1, PAG1, PHACTR2, PPARD, PPP2R5D, PRSS16, PTDSS2, PTK7, RGMB, RHBDD1, RNH1, RUNX2, SCAMP4, SLC71A2, SPATA33, SPIRE2, SSPN, TOX4, TRIM38, VPS9D1, XRN2, ZNF276, ZNF322, ZNF462, ZNHIT6
Column: mmc2.xlsx-Table_S23-Unnamed_4
Caption: heritage from across Spanish-speaking Latin America, or Native American heritage, primarily Pima and Zuni25 (**Table S1**)  Document S2. Tables S1–S23

Paper: PMC8990175
